Paper: PMC11993748 (part 2 of 2)
Gene lists read by software from the paper's tables and supplementary files (Rummagene). Names were converted to human gene symbols, whatever the organism studied; row order is not kept.

Column: 41398_2025_3349_MOESM2_ESM.xlsx-ST3_pos_eqtl-based_mapped_genes-Unnamed_16; 41398_2025_3349_MOESM2_ESM.xlsx-ST3_pos_eqtl-based_mapped_genes-Unnamed_18
Genes (1531): A3GALT2 AACS AARD ABCA5 ABCB10 ABCB8 ABCB9 ABCC10 ABCF1 ABHD1 ABHD11 ABHD14A ABHD14A-ACY1 ABHD14B ABHD16A ABO ACMSD ACOT13 ACSBG1 ACTA1 ACTL9 ACTR2 ACTR3C ACTR6 ACTR8 ACY1 ADAMTS10 ADAMTS13 ADAMTSL2 ADCY5 ADPRM AFMID AFTPH AGAP3 AGBL5 AGPAT1 AGTR1 AIF1 AIP AK2 AKAP1 AKAP3 AKIRIN1 AKTIP ALAS1 ALDH1A2 ALDH5A1 ALPL AMIGO3 AMN AMT AMZ2 ANGPTL4 ANK1 ANKFY1 ANKK1 ANKRD13C ANKRD9 ANKS1B ANKUB1 ANLN ANTKMT AOAH AOC1 AP2A1 AP3B1 AP5B1 APAF1 APEH APH1B APOBEC2 APOC1 APOC2 APOC4 APOE APOM AQP9 ARHGDIG ARHGEF18 ARHGEF7 ARIH2 ARL10 ARL2 ARL6IP4 ARMH2 ARPC4 ARPC4-TTLL3 ARRB2 ARSB ARSG ASB10 ASCL2 ASIC3 ASPA ASPDH ATAT1 ATF2 ATF6B ATG2A ATG9B ATP2A3 ATP5F1A ATP5MC3 ATP5MJ ATP6V0A2 ATP6V1A ATP6V1B2 ATP6V1G2 ATRAID ATRIP AXIN1 AZIN2 B3GALT4 BABAM2 BAD BAG6 BAK1 BANF1 BANK1 BAP1 BATF2 BAZ2B BBS1 BCAM BCAT1 BCL3 BCL7B BCO1 BDH2 BEST1 BHMT BHMT2 BICDL1 BICRAL BIRC5 BLACAT1 BLOC1S3 BLOC1S4 BLTP3B BMP6 BMP8A BMP8B BPTF BRD2 BRD3OS BRI3BP BRK1 BRMS1 BRPF1 BRWD1 BSN BUD23 BYSL C11orf68 C11orf71 C11orf86 C11orf98 C17orf58 C19orf81 C1QTNF8 C1orf122 C2 C22orf39 C3orf62 C4orf50 C6orf132 C6orf15 C6orf47 C6orf62 CA12 CACFD1 CACNA1C CACNA1D CACNA2D1 CACNA2D4 CACNG1 CACNG4 CAD CAGE1 CALN1 CAMK1 CAMKK1 CAMKV CAMP CAMSAP3 CANT1 CAPN1 CAPN15 CARMIL1 CARS1 CASTOR2 CATSPER1 CATSPERH CAV3 CBLC CCDC12 CCDC121 CCDC14 CCDC182 CCDC188 CCDC191 CCDC51 CCDC60 CCDC68 CCDC7 CCDC71 CCDC78 CCDC85B CCDC86 CCDC87 CCDC92 CCDC92B CCHCR1 CCL25 CCND2 CCND3 CCNE2 CCNT2 CCS CCSAP CD209 CD248 CD302 CD320 CD5 CD6 CDC25A CDC42BPB CDC42BPG CDC42EP2 CDC42EP4 CDC45 CDC5L CDCA5 CDCA8 CDH17 CDHR2 CDHR4 CDK18 CDK2AP1 CDK5 CDKN1C CDKN2A CDKN2B CDSN CEACAM16 CEACAM19 CELSR3 CENPA CENPE CEP68 CER1 CERS4 CFAP184 CFB CFL1 CGNL1 CGREF1 CHDH CHN1 CHRNA1 CHRNA3 CHTF18 CIAO2A CIAO3 CIB2 CIBAR2 CIDEC CIMIP7 CINP CIRSR CISD2 CISH CIT CKM CLASRP CLDN25 CLDN3 CLDN4 CLDN5 CLDND2 CLEC11A CLEC4G CLEC4M CLGN CLIC1 CLIP2 CLMB CLPTM1 CLTB CLTCL1 CMIP CMYA5 CNIH2 CNPY3 CNTN2 COG1 COG2 COIL COL11A2 COL7A1 COMMD2 COTL1 COX4I1 COX6A1 CP CPA3 CPB1 CPLX2 CPNE9 CPSF4L CPSF7 CRABP1 CRACR2A CRAMP1 CRB2 CREM CRIP3 CRISPLD2 CSGALNACT1 CSMD2 CSNK2B CSPG5 CST6 CTNS CTSD CTSF CTSW CTXN1 CUEDC1 CUL7 CUL9 CUTA CXCR4 CYB561A3 CYB561D2 CYB5D2 CYP21A2 DAG1 DAGLA DALRD3 DAPK2 DARS1 DAXX DBH DBN1 DCAF1 DCDC2 DCP1A DCP1B DDAH2 DDB1 DDOST DDX39B DDX41 DDX55 DECR2 DENND1A DEPDC4 DGCR2 DGCR6 DGKE DHX30 DHX37 DIO3 DIS3L DLK2 DMGDH DMRTA1 DNAH1 DNAH10 DNAH17 DNAH9 DNAJA4 DNAJC30 DNAJC5G DNPH1 DOK3 DPF2 DPP3 DPP4 DPY19L4 DPYSL5 DRAP1 DRD1 DRD2 DRD3 DSP DSTYK DTX3L DUSP7 DXO DYNC1H1 DYNLL2 DYRK4 DZIP1L ECE1 ECT2 EFEMP2 EGFL8 EGLN3 EHBP1L1 EHD1 EHMT2 EIF1AD EIF2B1 EIF2B4 EIF3H EIF4E1B EIF4G3 EIF4H EIF5 ELAVL1 ELAVL2 ELF2 ELK4 ELMO1 ELN EMC10 EMC6 EMC8 EMILIN1 EPC1 EPDR1 EPHB2 EPX ERCC2 ERG ESRP1 ESS2 ETS2 EVC EVI5L EXOC3L2 EXOC3L4 FADS1 FADS2 FADS3 FAF2 FAM162A FAM163B FAM20A FAM229A FAM234A FAM89B FAP FASTK FAU FBLL1 FBN3 FBXL16 FBXL22 FBXW12 FCER2 FEN1 FERRY3 FGF23 FGF6 FIBP FKBP2 FKBP4 FKBP6 FKBPL FLT3LG FNDC3B FNDC4 FNDC5 FOSL1 FOSL2 FOXG1 FOXM1 FOXP4 FREM1 FRMD8 FRS3 FSBP FTO FZD8 FZD9 G2E3 GAL3ST3 GALNT2 GALNT8 GAN GAP43 GARIN5A GARIN6 GBX1 GCA GCG GCKR GCN1 GCOM1 GEM GEMIN7 GGT6 GHRL GHSR GIMAP1 GIMAP2 GIMAP4 GIMAP5 GIMAP6 GIMAP7 GIMAP8 GINS2 GINS4 GJA9 GLT8D1 GLYCTK GMNN GMPPB GNAI2 GNAT1 GNG13 GNL3 GNMT GNPTG GOLGA1 GOLGA7 GPANK1 GPAT4 GPC5 GPC6 GPHA2 GPLD1 GPN1 GPR141 GPR155 GPR62 GPRIN1 GPSM3 GPX1 GRAMD1C GRPEL1 GSC2 GSE1 GTF2H3 GTF2H4 GTF2I GTF2IRD1 GTF2IRD2 GTF2IRD2B GTF3C2 GTPBP2 GUCA1A GUCA1B GYG1 H2AC25 H2BC26 HACD2 HAGHL HASPIN HBA1 HBA2 HBM HBQ1 HBZ HCLS1 HELZ HERC1 HEYL HGF HIGD2A HIP1 HIRA HLA-C HLA-DMB HLA-DOA HLA-DOB HLA-DPA1 HLA-DPB1 HLA-DQA2 HLA-DQB1 HLA-DQB2 HLA-E HLTF HMG20A HMGA1 HMGB4 HNRNPM HOMER1 HOXD3 HPCA HPCAL4 HPS3 HRH2 HSD17B2 HSP90AA1 HSPA13 HSPA1A HSPA1B HSPB8 HSPBAP1 HTR3A HTR3B HYAL1 HYAL2 HYAL3 IDH3A IER3 IFIH1 IFNA6 IFRD2 IFT172 IGDCC4 IGF2 IGSF23 IHO1 IKBIP IKBKB IL17RB IL17RC IL17RE IL20RB IL40 IMPDH2 INCENP ING1 INKA1 INSR INTS8 IP6K1 IP6K2 IP6K3 IQCC IRF8 IRX1 IRX3 IRX6 ITFG2 ITGAE ITGB1 ITGB6 ITIH1 ITIH3 ITIH4 ITPR3 IZUMO2 JAGN1 JAKMIP1 JMJD8 JMY JOSD2 KALRN KANK3 KAT5 KCNA5 KCNA6 KCNC3 KCNH2 KCNH7 KCNJ15 KCNJ6 KCNK2 KCNK3 KCNK7 KCNQ1 KDM2A KHK KIAA0232 KIAA0319 KIAA0513 KIAA1191 KIF1C KIFC1 KIRREL3 KLC2 KLC3 KLC4 KLF14 KLHDC3 KLHDC8A KLHDC8B KLK11 KLK14 KLK6 KMT5A KPNA2 KRAS KRTCAP3 LACTB LAMB2 LAMP5 LAT2 LBHD2 LCK LCT LCTL LDLRAD2 LEMD1 LEMD2 LHFPL2 LHFPL4 LHX2 LIMK1 LINGO1 LIPC LMAN2 LMF1 LPL LRFN2 LRFN4 LRRC10B LRRC4B LRRC61 LRRC73 LRRC8E LRTM2 LSAMP LSM2 LSMEM2 LST1 LTA LTB LTBP3 LUC7L LY6G5B LY6G5C LY6G6C LY6G6D LY6G6F LY75 LY75-CD302 LY86 LYPD5 MACF1 MAD2L1BP MAF MAJIN MAML3 MAN2B2 MANBA MANF MAP2K1 MAP2K4 MAP2K7 MAP3K11 MAP3K19 MAP4 MAPRE3 MARCHF7 MARK4 MATCAP2 MBD3L1 MCCD1 MCEMP1 MCM6 MCOLN1 MCRIP2 MDFI MDH1 MDH2 MEA1 MED12L MED20 MED22 MEGF11 METRN METTL26 METTL27 MGARP MGAT5 MGST2 MICB MKLN1 MKS1 MLLT3 MLN MLXIPL MMP2 MOK MON1A MPG MPHOSPH6 MPHOSPH9 MPIG6B MPV17 MRFAP1 MRFAP1L1 MRGPRE MRGPRG MRPL11 MRPL2 MRPL28 MRPL33 MRPL40 MRPL49 MRPS10 MRPS18A MRPS18B MRPS23 MRPS34 MRS2 MS4A10 MS4A15 MS4A4A MS4A7 MSH5 MSI2 MSL2 MSLN MST1 MST1R MTAP MTMR14 MTMR4 MTNAP1 MTRFR MTSS1 MTX3 MUC16 MUC22 MUCL3 MUS81 MUSTN1 MYBBP1A MYBPC2 MYCBP MYH14 MYH3 MYLK MYMK MYO1F MYRF MYZAP NAA15 NAA80 NAALADL1 NAP1L4 NAPSA NBPF3 NCAM1 NCBP3 NCEH1 NCF1 NCK1 NCKIPSD NCOR2 NCR2 NCR3 NDUFA7 NDUFA9 NDUFAF3 NDUFAF6 NDUFB9 NDUFC1 NDUFS5 NECTIN2 NEGR1 NEK4 NEK6 NELFE NEU1 NFIB NFKB1 NFKBIL1 NFYA NHLRC4 NHSL3 NICN1 NISCH NKPD1 NKX6-3 NLGN1 NME4 NME6 NME8 NOCT NOG NOL11 NOP16 NOS3 NOTCH4 NOVA2 NPAS3 NPAS4 NPRL2 NPRL3 NR1H2 NR1H4 NRBP1 NRIP1 NRIP2 NRM NRP1 NRSN1 NSMCE2 NSUN5 NT5C1A NT5DC2 NUAK2 NUCKS1 NUP133 NUP98 OARD1 OAZ2 OBP2B OGFOD2 OGG1 OLA1 OR2Z1 OR4D1 OSBPL5 OST4 OTOF OVOL1 OXCT2 OXTR P2RX1 P2RX5 P4HTM PABPC4 PACRG PACS1 PAK5 PANK3 PARD3 PARP11 PARP14 PARP15 PARP3 PARP9 PBRM1 PBX2 PC PCBP4 PCCB PCLO PCNX3 PCP2 PCP4 PDIA2 PDIA5 PELI3 PET100 PEX11G PEX26 PEX39 PEX6 PFDN6 PFKFB4 PFN2 PGA3 PGA4 PGA5 PGAP6 PGC PGS1 PHC2 PHF1 PHF7 PHLDA2 PIGQ PIK3C2B PINK1 PIRT PITPNC1 PITPNM1 PITPNM2 PKD1L2 PLA2R1 PLB1 PLCB1 PLCB4 PLCG2 PLD2 PLEKHF2 PLXNA4 PLXNB1 PM20D1 PNKP PNPLA6 POC1A PODXL POLA2 POLB POLD1 POLH POLR1C POLR2G POLR2M POLR3K POM121 POM121C POR POU3F1 POU5F1 PPIE PPIF PPM1E PPM1G PPM1M PPP1CA PPP1R13L PPP1R18 PPP1R37 PPP2R2C PPP2R3A PPP2R5B PPP2R5C PPP2R5D PPT2 PRAM1 PREB PRICKLE4 PRKAB1 PRKAR1A PRKAR2A PRKCD PRKD1 PRMT1 PRODH PRPF19 PRPH2 PRR30 PRR35 PRR36 PRRC2A PRRT1 PRRT3 PSD3 PSMB6 PSMB7 PSMB9 PSMD12 PSMD14 PSORS1C1 PSORS1C2 PTCRA PTGDR2 PTGER3 PTK7 PTPN14 PTPN23 PTPRT PVR QKI QRICH1 QTRT2 R3HDM1 RAB11B RAB11FIP3 RAB1A RAB1B RAB27B RAB29 RAB33B RAB35 RAB3GAP1 RAB3IL1 RAB40C RAB4A RAB7B RAB8B RAD18 RAD21 RAD51AP1 RAD54B RAD54L2 RANBP1 RAP1GAP RARRES2 RARS1 RASGRF1 RASGRP2 RASSF1 RBBP4 RBBP5 RBKS RBL2 RBM14 RBM14-RBM4 RBM4 RBM4B RBM5 RBM6 RBMS1 RCC1L RCE1 RCN3 RCOR1 RELA RELB REPIN1 RETN REXO4 RFC2 RFLNA RFT1 RGS11 RHBDF1 RHBDL1 RHBDL2 RHNO1 RHOA RHOT2 RILPL1 RILPL2 RIN1 RING1 RIOK1 RIPOR2 RNASEH2C RNF123 RNF13 RNF139 RNF19B RNF43 RNF44 RNF5 RPAIN RPGRIP1L RPL13A RPL29 RPL3L RPL4 RPL7A RPL7L1 RPS18 RPS27L RPS28 RPUSD1 RPUSD3 RRAGC RREB1 RRP36 RRP9 RSPH9 RSPO1 S100P S100PBP SAC3D1 SAMSN1 SAPCD1 SARDH SART1 SAXO4 SAXO5 SBNO1 SCAMP1 SCARB1 SCGB1D2 SCO1 SCOC SCPEP1 SCRN3 SCYL1 SCYL2 SDHAF2 SDK2 SDR42E1 SEC13 SEC22A SELENOK SEMA3F SEMA3G SEMA5B SEPTIN4 SERTAD2 SETBP1 SETD5 SETD7 SF3B2 SFMBT1 SFRP1 SFRP4 SFTA2 SFXN1 SH2D4A SH2D7 SHANK1 SHISA5 SHISA6 SHPK SIGLEC11 SIGLEC16 SIGLEC7 SIMC1 SIPA1 SIRAL1 SIRT4 SKIC2 SKIC8 SLC14A2 SLC15A3 SLC16A6 SLC17A8 SLC1A4 SLC22A7 SLC24A2 SLC25A1 SLC25A20 SLC25A45 SLC26A6 SLC26A9 SLC29A2 SLC2A6 SLC30A3 SLC30A8 SLC35F6 SLC35G2 SLC38A3 SLC39A11 SLC39A8 SLC41A1 SLC44A4 SLC45A3 SLC49A4 SLC4A10 SLC4A1AP SLC4A2 SLC5A6 SLC60A1 SLC67A1 SLC9B1 SLC9B2 SLIT3 SMAD3 SMAD6 SMARCC1 SMTNL2 SMYD2 SNAPC2 SNAPC5 SNCB SNRNP25 SNRNP35 SNRNP48 SNX15 SNX17 SNX22 SNX32 SOCS3 SOX5 SOX8 SP3 SP9 SPATA16 SPATA22 SPATA31H1 SPCS1 SPDYC SPDYE5 SPIB SPINK8 SPNS2 SPNS3 SPRED2 SPTBN2 SQLE SRF SRGAP3 SRRM4 SRSF1 SRSF9 SSR1 SSTR2 SSUH2 ST3GAL4 STAB1 STAG1 STIMATE STIMATE-MUSTN1 STKLD1 STT3A STUB1 STXBP2 SUPT4H1 SUPT7L SURF1 SURF2 SURF4 SURF6 SYNC SYNGR2 SYT12 SYT3 SYT4 SYT7 SYVN1 TACR3 TADA2B TADA3 TAF5L TAF8 TANC1 TANK TAP1 TAP2 TAPBP TATDN1 TAX1BP3 TBC1D10C TBC1D14 TBC1D17 TBC1D2B TBCC TBL2 TBR1 TCF19 TCF23 TCF4 TCTA TCTN2 TDP2 TEAD4 TECPR2 TENM2 TENT2 TEX29 TEX52 TFEB TGFBR3L THOC3 THUMPD3 TIGAR TIGD3 TIGIT TIMM44 TIMP2 TIPIN TIRAP TJAP1 TK1 TKFC TKT TLR9 TM4SF1 TM4SF18 TM4SF4 TM7SF2 TMA7 TMC6 TMC8 TMCC2 TMED2 TMEM109 TMEM132A TMEM132B TMEM138 TMEM151A TMEM151B TMEM163 TMEM176A TMEM176B TMEM191B TMEM204 TMEM214 TMEM216 TMEM220 TMEM233 TMEM235 TMEM238L TMEM258 TMEM270 TMEM54 TMEM81 TMEM89 TMPRSS5 TMUB1 TMX4 TNF TNFAIP2 TNFSF10 TNNC1 TNNI2 TNRC6C TNXB TOMM40 TOMM6 TOP6BL TP53INP1 TPM1 TRAF3 TRAIP TRAPPC5 TRAPPC6A TREM1 TREM2 TREML1 TREML2 TREML4 TRERF1 TREX1 TRIB1 TRIM25 TRIM50 TRIM54 TRIM62 TRIM73 TRIM74 TRPM5 TRPS1 TRPV1 TRPV3 TSBP1 TSLIG1 TSPAN17 TSPAN9 TSPO2 TSR3 TSSK2 TSSK3 TTBK1 TTC12 TTLL3 TUBA8 TUBB TULP3 TUSC2 TWF2 TXNDC5 TXNL1 TYW1B TYW2 UBA7 UBC UBE2D3 UBE2G1 UBE2H UBR2 UBXN4 UCN UCN2 UFD1 UGP2 UNC5A UNC5CL UQCC2 UQCC5 UQCRC1 URB2 USP18 USP19 USP25 USP28 USP3 USP4 USP48 USP49 UTP11 UTP23 VARS1 VARS2 VAV2 VCF1 VEGFA VEZF1 VIRMA VMO1 VPS33A VPS37B VPS37C VPS51 VPS52 VRK3 VWCE WASHC5 WDR20 WDR24 WDR46 WDR6 WDR82 WDR90 WFIKKN1 WFS1 WIPF1 WIPI1 WWC1 WWOX WWTR1 XAB2 XPO5 YARS1 YIF1A YIPF3 ZBTB12 ZBTB16 ZBTB20 ZBTB22 ZBTB40 ZBTB8A ZBTB8B ZBTB9 ZCCHC24 ZCCHC8 ZDHHC21 ZDHHC23 ZDHHC24 ZDHHC8 ZFPL1 ZHX3 ZIC1 ZIC4 ZMIZ1 ZMYND10 ZMYND15 ZNF112 ZNF121 ZNF195 ZNF224 ZNF233 ZNF234 ZNF296 ZNF318 ZNF346 ZNF358 ZNF362 ZNF414 ZNF473 ZNF512 ZNF513 ZNF557 ZNF558 ZNF572 ZNF589 ZNF609 ZNF664 ZNF775 ZNF80 ZNF839 ZNHIT2 ZNRD2 ZP1 ZRANB2 ZRANB3 ZSCAN20 ZW10 ZWILCH ZZEF1

Column: 41398_2025_3349_MOESM2_ESM.xlsx-ST3_pos_eqtl-based_mapped_genes-Unnamed_19; 41398_2025_3349_MOESM2_ESM.xlsx-ST3_pos_eqtl-based_mapped_genes-Unnamed_20
Genes (309): AACS ABCC10 ABCF1 ABHD11 ACSBG1 ACTR2 ADAMTSL2 ADCY5 AFTPH AGBL5 AIP AK2 AKIRIN1 AKTIP ALPL ANGPTL4 ANTKMT AP3B1 AQP9 ARHGDIG ARHGEF18 ARPC4 ASCL2 ATAT1 ATG2A ATP2A3 ATP5MC3 ATP6V0A2 ATP6V1A ATP6V1B2 ATP6V1G2 BAD BANF1 BBS1 BCL7B BEST1 BICDL1 BICRAL BMP8A BPTF BRMS1 BUD23 CACNA1C CACNA1D CACNG4 CAMKK1 CAPN15 CARS1 CBLC CCDC121 CCDC51 CCDC71 CCDC85B CCND3 CCS CD248 CDH17 CDKN1C CDKN2A CDKN2B CELSR3 CFL1 CHRNA3 CIDEC CISH CLASRP CLDN3 CLDN4 CLIP2 CLPTM1 CLTB COG2 COTL1 COX4I1 COX6A1 CP CPLX2 CREM CTSD CXCR4 DBH DGCR2 DNAJC30 DRAP1 DRD2 EGLN3 EHD1 EIF4E1B EIF4G3 EIF4H EIF5 ELMO1 ELN FAM162A FAP FGF23 FGF6 FKBP6 FLT3LG FOSL1 GALNT2 GCG GHRL GHSR GIMAP5 GNAI2 GNG13 GPC5 GPLD1 GTF2H4 GTF2I GTF2IRD1 GTF2IRD2 GTF3C2 GUCA1B GYG1 HLA-C HLA-DMB HLA-DOA HLA-DOB HLA-DPA1 HLA-DPB1 HLA-DQA2 HLA-DQB1 HLA-E HMGA1 HNRNPM HPCA HYAL2 IDH3A IER3 IFT172 IGF2 IKBKB IMPDH2 ING1 INSR IRX3 ITFG2 ITPR3 JAGN1 KCNA5 KCNJ15 KCNQ1 KHK KIAA0232 KIAA0319 KLHDC8A KRAS LAT2 LEMD2 LIMK1 LIPC LMF1 LPL LRRC8E LTA LY6G6D LY86 MAF MAP2K1 MAP2K4 MAP2K7 MAP3K11 MAP3K19 MDH1 MDH2 MED20 MED22 METTL27 MGAT5 MKLN1 MLXIPL MPHOSPH6 MPV17 MRPS10 MSL2 MUS81 MYBBP1A MYLK NAP1L4 NCAM1 NCBP3 NCF1 NCK1 NDUFA9 NDUFC1 NFKB1 NFYA NR1H4 NRIP1 NRIP2 NSMCE2 NT5DC2 NUCKS1 OLA1 PABPC4 PARD3 PBX2 PCBP4 PCLO PEX26 PFDN6 PFKFB4 PLCB1 PNPLA6 POLD1 POLH POLR3K POU3F1 PPIF PPP1CA PPP2R5B PPT2 PRKAB1 PRKAR1A PRKAR2A PRKCD PRKD1 PRPF19 PRPH2 PTCRA QKI RAB11B RAB1B RAB4A RAB8B RARRES2 RASGRP2 RBBP4 RBL2 RBMS1 RELA RETN RFC2 RHOA RNF19B RPL7A RRAGC S100P SAC3D1 SART1 SCAMP1 SCGB1D2 SCPEP1 SCRN3 SERTAD2 SFRP1 SFRP4 SFXN1 SIPA1 SIRT4 SLC14A2 SLC1A4 SLC24A2 SLC25A1 SLC25A20 SLC29A2 SLC30A8 SLC9B2 SMARCC1 SOCS3 SPRED2 SRF SRSF9 STT3A STUB1 STXBP2 SYT7 TAF5L TANK TAP2 TAX1BP3 TBC1D17 TBL2 TKT TLR9 TMED2 TNF TNFAIP2 TNFSF10 TNNI2 TPM1 TRAF3 TREM1 TREML2 TRIB1 TRIM62 TSPAN9 TSR3 TULP3 UGP2 UQCC2 UQCRC1 VEGFA VPS51 VPS52 WDR46 WFS1 XAB2 YARS1 ZBTB16 ZBTB20 ZBTB40 ZIC1 ZNF234 ZNF318 ZNF513 ZNF609

Column: 41398_2025_3349_MOESM2_ESM.xlsx-ST3_pos_eqtl-based_mapped_genes-Unnamed_21; 41398_2025_3349_MOESM2_ESM.xlsx-ST3_pos_eqtl-based_mapped_genes-Unnamed_22
Genes (33): ADCY5 ATP6V0A2 ATP6V1A ATP6V1B2 ATP6V1G2 BAD CACNA1C CACNA1D CBLC EIF4E1B FGF23 FGF6 FLT3LG GCG GNAI2 GNG13 IKBKB INSR ITPR3 KRAS MAP2K1 NCK1 PLCB1 PPP1CA PRKAB1 PRKAR1A PRKAR2A PRKCD SLC30A8 SOCS3 SRF TLR9 TNF

Column: 41398_2025_3349_MOESM2_ESM.xlsx-ST3_pos_eqtl-based_mapped_genes-Unnamed_23; 41398_2025_3349_MOESM2_ESM.xlsx-ST3_pos_eqtl-based_mapped_genes-Unnamed_24
Genes (101): ABCF1 ABHD16A AGPAT1 AIF1 APOM ATAT1 ATF6B ATP6V1G2 B3GALT4 BAG6 BRD2 C2 C6orf15 C6orf47 CCHCR1 CDSN CFB CLIC1 COL11A2 CSNK2B CUTA CYP21A2 DAXX DDAH2 DDX39B DXO EGFL8 EHMT2 FKBPL GPANK1 GPSM3 GTF2H4 HLA-C HLA-DMB HLA-DOA HLA-DOB HLA-DPA1 HLA-DPB1 HLA-DQA2 HLA-DQB1 HLA-DQB2 HLA-E HSPA1A HSPA1B IER3 KIFC1 LSM2 LST1 LTA LTB LY6G5B LY6G5C LY6G6C LY6G6D LY6G6F MCCD1 MICB MPIG6B MRPS18B MSH5 MUC22 MUCL3 NCR3 NELFE NEU1 NFKBIL1 NOTCH4 NRM PBX2 PFDN6 PHF1 POU5F1 PPP1R18 PPT2 PRRC2A PRRT1 PSMB9 PSORS1C1 PSORS1C2 RING1 RNF5 RPS18 SAPCD1 SFTA2 SKIC2 SLC44A4 TAP1 TAP2 TAPBP TCF19 TNF TNXB TSBP1 TUBB VARS1 VARS2 VPS52 WDR46 ZBTB12 ZBTB22 ZBTB9

Column: 41398_2025_3349_MOESM2_ESM.xlsx-ST3_pos_eqtl-based_mapped_genes-Unnamed_27; 41398_2025_3349_MOESM2_ESM.xlsx-ST3_pos_eqtl-based_mapped_genes-Unnamed_29
Genes (111): AGER ALDOA ASPHD1 BAZ1B BCKDK BCL11A BCL7C BOLA2 BOLA2B BTNL2 C16orf54 C4A C4B CD2BP2 CDIPT CFAP119 CORO1A CTF1 DCTPP1 DDR1 DOC2A FBRS FBXL19 FIMP1 FLOT1 FUS GDPD3 HIRIP3 HLA-B HLA-DQA1 HLA-DRA HLA-DRB1 HLA-DRB5 HSD3B7 HSPA1L INO80E ITGAL ITGAM ITGAX KAT8 KCTD13 KIF22 MAPK3 MARCHF2 MAZ MICA MUC21 MVP MYL11 NFATC2IP NPIPB11 NPIPB12 NPIPB13 NPIPB8 ORAI3 PAGR1 PHKG2 PPP4C PRR14 PRRT2 PRSS36 PRSS53 PRSS8 PSG1 PSMB8 PYCARD PYDC1 QPRT RGL2 RNF40 RXRB SEPHS2 SEPTIN1 SETD1A SEZ6L2 SGF29 SLC5A2 SLX1A SLX1B SPN SRCAP STX1A STX1B STX4 SULT1A3 SULT1A4 SYNGAP1 TAOK2 TBC1D10B TBX6 TGFB1I1 TLCD3B TMEM219 TRIM72 VKORC1 VPS37D VWA7 WHR1 YPEL3 ZG16 ZNF48 ZNF629 ZNF646 ZNF668 ZNF688 ZNF689 ZNF747 ZNF764 ZNF768 ZNF771 ZNF785

Column: 41398_2025_3349_MOESM2_ESM.xlsx-ST3_pos_eqtl-based_mapped_genes-Unnamed_30; 41398_2025_3349_MOESM2_ESM.xlsx-ST3_pos_eqtl-based_mapped_genes-Unnamed_31
Genes (30): ALDOA BAZ1B BCL7C CD2BP2 CORO1A CTF1 FLOT1 FUS HLA-B HLA-DQA1 HLA-DRA HLA-DRB1 HLA-DRB5 HSPA1L MAPK3 MVP PHKG2 PPP4C PRSS53 RGL2 RXRB STX1A STX4 TAOK2 TGFB1I1 TRIM72 VPS37D ZNF629 ZNF646 ZNF764

Column: 41398_2025_3349_MOESM2_ESM.xlsx-ST3_pos_eqtl-based_mapped_genes-Unnamed_34; 41398_2025_3349_MOESM2_ESM.xlsx-ST3_pos_eqtl-based_mapped_genes-Unnamed_35
Genes (20): AGER BTNL2 C4A C4B DDR1 FLOT1 HLA-B HLA-DQA1 HLA-DRA HLA-DRB1 HLA-DRB5 HSPA1L MICA MUC21 PSMB8 RGL2 RXRB SYNGAP1 VWA7 WHR1

Column: 41398_2025_3349_MOESM2_ESM.xlsx-ST10_DrugBank_gene_annotations-Unnamed_2; 41398_2025_3349_MOESM2_ESM.xlsx-ST10_DrugBank_gene_annotations-Unnamed_3
Genes (258): ACOT13 ACSBG1 ACTA1 ACTR2 ACY1 ADCY5 AGTR1 AK2 ALAS1 ALDH1A2 ALDH5A1 ALDOA ALPL AMN AMT ANKK1 AOC1 APAF1 APOE ARL2 ARPC4 ASIC3 ASPA ATF2 ATP6V1A ATP6V1B2 AXIN1 BAD BCAT1 BCKDK BHMT BHMT2 BIRC5 C4A C4B CA12 CACNA1C CACNA1D CACNA2D1 CACNG1 CAD CAMK1 CAMKK1 CAMP CANT1 CAPN1 CARS1 CCS CDC42BPG CDIPT CDK5 CENPE CFB CFL1 CHRNA1 CHRNA3 CIB2 CIT CKM CLIC1 COX4I1 CP CPB1 CSNK2B CTNS CTSD CTSF CXCR4 CYP21A2 DAPK2 DARS1 DBH DDAH2 DDR1 DDX39B DIO3 DPP4 DRD1 DRD2 DRD3 DSP ECE1 EGLN3 ELN EPHB2 EPX FADS1 FADS2 FAP FBN3 FCER2 FEN1 FTO GCA GHSR GNAT1 GNMT GPX1 GUCA1A GYG1 HASPIN HBA1 HBA2 HGF HLA-DQA2 HRH2 HSD17B2 HSP90AA1 HSPA13 HTR3A HTR3B IDH3A IKBKB IMPDH2 INCENP INSR ITGAL ITGB1 ITIH1 ITIH3 ITIH4 ITPR3 KAT5 KCNA5 KCNC3 KCNH2 KCNH7 KCNJ15 KCNJ6 KCNK2 KCNK3 KCNQ1 KLK6 KRAS LCK LCT LCTL LIMK1 LPL LTA MAP2K1 MAP3K11 MAP3K19 MAP4 MAPK3 MARK4 MDH1 MDH2 MGST2 MMP2 MPG MSLN MST1R MTAP MUC16 MYH14 MYLK NCF1 NDUFA9 NDUFB9 NDUFC1 NDUFS5 NEK4 NEU1 NFKB1 NISCH NOS3 NR1H2 NR1H4 NRIP1 NRP1 NUAK2 OAZ2 OGFOD2 OXCT2 OXTR P4HTM PARP15 PARP3 PC PCCB PFKFB4 PFN2 PIK3C2B PLD2 POLA2 POLB POR PPIF PPP1CA PPP2R5C PRKAB1 PRKAR1A PRKAR2A PRKCD PRKD1 PRMT1 PRODH PRSS8 PSMB6 PSMB7 PSMB8 PSMB9 PTGDR2 PTGER3 PVR QPRT RAB8B RANBP1 RELA RHOA RIOK1 RPL13A RPL4 RPS18 RPS28 RXRB S100P SCARB1 SCO1 SCPEP1 SCYL1 SETD7 SFRP4 SIGLEC7 SLC16A6 SLC1A4 SLC22A7 SLC25A20 SLC29A2 SLC38A3 SLC5A2 SLC5A6 SQLE SRSF1 SSTR2 TACR3 TAOK2 TK1 TKT TLR9 TNF TNNC1 TPM1 TRAPPC5 TRAPPC6A TREM1 TRPV1 TRPV3 TTLL3 TUBA8 TUBB UBC UQCRC1 VARS1 VEGFA VKORC1 YARS1

Column: 41398_2025_3349_MOESM2_ESM.xlsx-ST17_SNPnexus_near_genes-Unnamed_3
Genes (13): ALDH1A2 DENND1A DOC2A FADS1 FADS2 INO80E LTBP3 MYRF SCYL1 SLC39A8 TAOK2 TMEM219 TMEM258

Column: 41398_2025_3349_MOESM2_ESM.xlsx-ST18_SNPnexus_pathway-Unnamed_4
Genes (7): ALDH1A2 DENND1A FADS1 INO80E LTBP3 SLC39A8 TMEM219
